Paper: PMC5411428
Gene lists read by software from the paper's tables and supplementary files (Rummagene). Names were converted to human gene symbols, whatever the organism studied; row order is not kept.

Column: fnmol-10-00123.nxml--ALS_locus
Caption: Table **1**  Potential impact of ALS-associated genes on protein quality controlSOD1ALS2SPG11FUSVAPBTARDBPFIG4OPTNVCPUBQLN2SIGMAR1CHMP2BC9orf72DCTN1SQSTM1TBK1
Genes (11): VAPB, SPG11, OPTN, UBQLN2, FUS, SIGMAR1, TARDBP, CHMP2B, FIG4, SOD1, ALS2

Column: fnmol-10-00123.nxml--Gene
Caption: Table **1**  Potential impact of ALS-associated genes on protein quality controlSOD1ALS2SPG11FUSVAPBTARDBPFIG4OPTNVCPUBQLN2SIGMAR1CHMP2BC9orf72DCTN1SQSTM1TBK1
Genes (16): VCP, FUS, SPG11, CHMP2B, SIGMAR1, DCTN1, VAPB, SQSTM1, SOD1, ALS2, UBQLN2, C9orf72, TBK1, OPTN, FIG4, TARDBP
